Paper: PMC4385864
Gene lists read by software from the paper's tables and supplementary files (Rummagene). Names were converted to human gene symbols, whatever the organism studied; row order is not kept.

Column: oncotarget-06-2466.nxml--Official_Symbol
Caption: patient survival (log-rank test p<0.1). We then ranked the HMTs, as shown in Table **4**  Integrative identification of critical HMTs in breast cancerASH1LSETDB1SMYD2SMYD3WHSC1L1PRDM14SUV420H1SETD1APRDM7SETDB2KMT2CKMT2D
Genes (51): EZH2, PRDM8, SMYD3, PRDM14, SETD2, SMYD5, PRDM7, KMT5B, KMT5C, NSD3, PRDM12, SETMAR, PRDM9, SUV39H2, MECOM, SMYD4, PRDM5, PRDM2, SETD1B, DOT1L, PRDM10, SETD5, ASH1L, KMT5A, PRDM11, KMT2D, SETDB2, PRDM13, SMYD1, SETD3, SUV39H1, PRDM1, SETD4, NSD1, PRDM16, PRDM4, KMT2A, KMT2E, EHMT2, SETD1A, EHMT1, KMT2C, SMYD2, SETDB1, NSD2, SETD7, KMT2B, SETD6, PRDM15, PRDM6, EZH1

Column: oncotarget-06-2466.nxml--Gene
Genes (12): SETDB2, PRDM14, NSD3, KMT2C, SETDB1, SMYD2, SMYD3, KMT5B, PRDM7, SETD1A, ASH1L, KMT2D
